Gene lists read by software from the paper's tables and supplementary files (Rummagene). Names were converted to human gene symbols, whatever the organism studied; row order is not kept.

Genes (9): MET, SYK, FLT1, EGFR, KIT, BRAF, ALK, MTOR, RET
Column: bbaf259.nxml-Table_1-Kinase

Genes (594): ST7, RNF19A, ALDH1A3, UQCC1, GAPDH, MED13, GRB7, NCOR2, NSD2, ACSBG2, GSDMB, DOCK9, TNFSF4, NF1, OTOF, S100A6, AP1M2, NUP214, PCCA, ASIP, NEGR1, GLP2R, LDLRAD3, EREG, PKM, MGAM, SMAD2, ERBB2, NFKBIZ, PRSS23, MDM2, GPRIN1, PRMT3, CTNNBL1, RNF216, ABCD3, ALDOA, CNTN1, EMCN, LHFPL3, NUP42, TAF2, DCTN6, MGAT4A, ITPR2, KDM4A, NRXN1, TXNL1, ATXN7, PRKAG1, EPHB1, FGF23, ZNF652, ACOT8, SET, ZPBP2, AKAP6, FN1, DYNLT1, RIPK2, CACNA1A, ZNF519, LPIN2, STXBP5L, SAMD12, NLK, RUNX1, ANKIB1, FTL, IL1RAPL2, SIK2, POLE, TSFM, PTP4A1, COL6A2, GRB14, CCDC6, ATP11A, TYK2, PTPRN2, FTH1, RALGAPA1, DPP6, DNAH17, NKAIN2, DDX1, POLN, C11orf68, ISM2, EYA3, SMUG1, TTC34, PACRG, TARS2, FER1L6, CAT, PTMS, ASIC2, CCDC171, TANC2, XPO1, PYROXD2, KCNV1, SSBP2, SPART, CSDE1, TOP1, AFP, PRKCB, ZCCHC7, MGAT4C, ADD1, MPDZ, DHCR7, NLGN1, ERBB4, SHTN1, FGF14, ADGRG6, PRTN3, CCDC170, RUNX1T1, FHAD1, KRT17, ANXA2, WAC, SUPT3H, MTERF3, CAP1, CYSTM1, NSMCE2, LIFR, IGLL5, IFI44L, PRDM1, GATA4, JCHAIN, PCGF2, RPS28, SHC4, PCMTD1, SBNO2, TBK1, TRERF1, SLC16A7, PDIA4, ARHGAP5, CA10, DCLRE1B, TSPAN5, SDCCAG8, TXNDC5, VTI1A, PKHD1L1, SMCO2, SLC25A48, KRT13, HORMAD2, RAP1B, KPNA7, IVNS1ABP, DCAF8, KBTBD11, RHBDL2, PDSS2, IFIH1, DOK6, RFX1, GAS6, NT5C1A, ETV6, PALM2AKAP2, SLC12A2, RBM4, LCA5L, CA8, SASH1, PRIM2, IGF2, MYL11, SERPINE2, HS2ST1, SPARC, NECAB2, SPATS2, CNTN4, RASGRP3, STK38L, CBX5, SERPINE1, COL1A2, RAE1, COL2A1, NEDD1, UBE2E1, ZC3H13, SHISA9, CEP128, RSRP1, S100P, MFSD12, CDYL, FKBP8, AKT3, PSMD13, GPC6, NUCKS1, CCDC102B, SLC5A1, ZNF684, GUCA2B, STK3, DCDC1, PDE6G, MT2A, PBX3, EML2, UBR4, CAPZA2, DLG2, SBNO1, CFAP61, TMPRSS15, ZMAT4, IMMP2L, DNAH11, NADSYN1, TMEM165, MED21, HIRA, SOX5, TUBA1C, COL4A2, NFYB, MFSD2A, RLF, CD22, MAPKAP1, GPC5, SGK2, PBX1, COLEC10, SEC11C, PPFIBP1, FOXO1, PNPLA8, HBE1, TCF4, ZNF541, GNAI2, CYP19A1, RBM6, GNE, NRCAM, AOPEP, IGFBP7, DPYSL3, F3, CAPN15, BCL6, STARD3, KLHDC2, INF2, MEF2A, RABEP2, SLC7A5, NCOA3, COL1A1, STK24, TM7SF3, EIF4EBP1, DTNA, TCP11L1, RTP1, ACTB, RCAN1, TGIF1, CATSPERD, SKIL, SUGCT, FOXK1, SPSB2, CIZ1, ANPEP, SCGB2A2, FABP7, IKZF3, DAG1, CEP250, SMAP2, SGCG, LRRK2, ERG, CFTR, PPP1R1B, NBAS, ARID1B, AGBL4, ENTREP2, C16orf89, AZU1, CDK2AP1, GALNT16, ABL1, PABPC4, KRT18, PPFIA1, MTPN, EIF4A2, SLC46A1, DAB1, RPLP1, NKD1, CA4, MYCL, ZNF217, SNTG1, PTGR1, ZMPSTE24, ASPH, NUP210L, TENM3, INTS4, QTMAN, ZNF250, BAZ2B, DNM3, CDKAL1, FGFR3, PTBP3, NUCLEOLIN, CXCR2, ZHX1, BMI1, CEP112, TTLL4, MYO18A, COTL1, TRPC3, TNIP1, OSBPL2, TRIM65, UNC5D, CENPP, RIMS3, SCAF4, FMN2, CHFR, NOL8, RFX3, PAX3, CCDC146, SREBF2, ZNF766, ITPRID1, ICE2, ZFR2, CCDC81, NRBF2, RABGAP1L, USP10, PREX1, LYST, KANSL1, PFKFB3, THBS1, PDCD1LG2, PICALM, MSI2, RAB4B, TMEM181, RARA, RIMKLB, HMGA2, ZNF407, VAPA, VWDE, CHST11, AKAP13, EGFL7, SDK2, EYA2, TG, RPL31, MBOAT1, PLA2G1B, MIPOL1, REL, MMP26, CDC37, KIF26B, ESR1, ZNF704, RSBN1, FAT3, CHLSN, VMP1, EMC2, GLIS2, CNGB3, EBF1, RIPK1, ZNF274, ABLIM2, USP34, B3GALT1, TPRG1, PHACTR3, FXR1, RAD18, TMEM242, CYP24A1, RBMS3, RPL3, SNF8, ARFGEF1, PSMG3, MOV10L1, RFX2, USP44, WIPF2, GABRB2, KRT6A, RAB11FIP4, TSPAN9, ZFP69B, CEMIP, LHFPL2, SHANK2, EIF4EBP2, BEAN1, HERPUD2, ZNRF3, DDHD1, SULF2, BRIP1, EMP2, CANX, CISD3, MRPL13, HECW1, OPRD1, GATA5, MACF1, RPL17, HOXA3, TEAD1, WNT7A, MAEA, SPAG9, MAZ, TAF12, ALDH16A1, BEND3, SRCIN1, PPM1E, RYR1, ATP13A3, AK7, PLPPR5, TASOR2, ZNF484, ADAP1, CXADR, DCC, RPS6KB1, CPSF7, FMNL1, CDIN1, EXT1, TGFBI, CCSER1, NR0B1, ATAD2, SPP1, ADAMTS19, DDHD2, MSH3, MYOM1, IGSF3, ATP8A2, CFAP74, SMYD3, PTP4A2, MMRN1, FHIT, CCDC91, CACNA1C, BCAS3, FBXL7, PFDN1, PTGER3, FLI1, SUGP2, GNAL, FAM171B, GPD1L, VWC2, ALB, PSAP, TBC1D31, CARNS1, IMMP1L, STPG2, NPM1, COL22A1, CUL5, PNPLA7, KIRREL3, TBCA, VIM, PKHD1, TXNRD1, KRT7, TUBB4B, TRIT1, GPR37L1, CD44, SAMD3, LRBA, RBFOX3, CALR, IRF2BP2, PDE4D, POLR2J3, RGS17, INPP5B, LMNTD1, STAT5B, PWWP2B, TACC3, TPT1, ADARB2, PSMD14, CCDC14, MYL6, GDI2, CLPX, ALK, PAX6, TMEM120B, IGSF6, RAD51C, IFI27, FTO, LYZ, EGFLAM, TMSB4X, EIF3H, YAP1, PLOD3, FREM1, CLTCL1, SAMHD1, ANAPC10, PPT1, SLCO3A1, USP32, PMEL, ABCA4, PIPOX, CHRNA6, LRP1, AMY2B, DLGAP1, PRR4, ALDH1A1, STXBP4, VAT1L, DAZL, ARHGAP42, COL4A3, NRG1, TSHZ1, RBFOX1, CAV1, MED1, PLXNB2, AFAP1, CYP39A1, PSMD1, PARP16, VSTM2L, KDM4B, NDUFAF6, LRPPRC, EIF3E, DNMT1, AFF3, JKAMP, MRPL52, LRRTM4, CALCA, PGD
Column: supplementary_table_s3_bbaf259.xlsx-deg_filtered-Supplementary_Table_S3_Up-regulated_DEGs_in_the_fusion_positive_cells_compared_to_the_matched_normal_cells

Genes (667): CAMK2D, UQCRH, PAN3, HSD17B12, CHST10, DNAH1, KLHL7, DUSP22, LRIG3, NUTM1, CAD, PRKCZ, FAM131B, QKI, FARP1, KTN1, MYH11, CLIP1, ERCC6L2, AP2A1, MAP4K4, ADCY9, TXNL4B, AKAP13, PTPA, USP7, SRD5A1, PLEKHG4B, EPHA5, MET, SCYL1, NEK9, NPR2, ROR1, TBCK, MPRIP, ATG3, HNRNPH1, AKT2, ATF7IP, TAOK1, ACAP2, CPEB4, TNS3, RPS6KB1, HERPUD1, CERT1, MDGA1, MYO3A, SENP3, CIAO2A, SPIDR, CDC42BPB, KANSL3, CDC42BPA, RAPGEF4, WIPF2, STK10, RBPMS, HIF1A, MAP3K9, DMPK, EPHA1, CSNK1E, PSMD12, LMNA, ARID1B, TRAK1, FKBP15, PPP1R12A, ATP6V1G1, TGFBR1, PCM1, EBF1, LIMK2, NSRP1, SYNJ2, SNX6, DNM1, TNRC6A, SAR1A, STK25, B4GALT5, ELAVL1, KDM2B, ZNF292, MED24, ATIC, AGTRAP, ALPK1, ZBTB17, FDFT1, OGDH, HIPK2, UVRAG, TEK, ANO1, PTPN14, CSE1L, PCNP, RNF213, PTK2, TMEM165, PPFIA1, KCMF1, RYK, SGK3, PLXNB2, ARHGEF11, FUBP3, MBNL1, TRIP11, CALML3, RPS29, TNIK, NTN1, CD74, NUP214, CHLSN, MARK2, BAIAP2L1, SOS1, SCFD2, PAX5, THEMIS, MTHFD1, LDLR, ABI1, PIK3R4, PRKCE, KDM7A, NLK, IGF1R, ANXA4, KAT6A, RPS6KC1, BMP2K, TOP2A, INTS2, ERLIN2, STK3, OSBPL1A, ETV6, ABR, GNAI1, OBSCN, CLTC, CORO1B, NEK4, BCAN, BLM, CRK, IQCK, ST7, JAK2, SMAD3, MAP3K13, MYDGF, RCOR1, CACNA1D, MAP4K5, HUWE1, PDSS2, BCAS3, MAP7, MAP2K5, EML1, FGFR1, CLSTN2, C2orf69, CLIP4, STXBP5L, HACL1, EPHA4, HIPK3, TSC1, ZMYM2, DDX5, CDK12, PI4K2B, FGD4, VASH1, NHLRC3, ROCK2, RAB3GAP1, HOMER1, CYRIB, SKIL, NBPF3, YTHDC1, PPP3CA, DAPK1, R3HDM4, SDC4, TAOK3, GATM, ROCK1, MARK3, MOB3B, SHLD2, PRKCB, CCNY, FGFR1OP2, GLB1, ADAM10, FN1, NEK2, GRIK2, ECHDC1, CFI, WARS2, C8orf34, LBH, AGRN, SQSTM1, TRANK1, AKAP6, RAB3B, HNRNPD, CNOT2, CDK4, ARHGAP23, PRKD2, SREK1, RPL7A, RNF130, AKAP8, HERC1, MAVS, NPNT, EPHA2, STRN3, FAM117B, DCTN1, RAF1, KCNQ5, MELK, TMEM127, AKAP9, LONP1, NCOA4, AKT3, AGK, TYK2, HLA-A, OCIAD1, FGFR3, AUH, CBR4, CACHD1, SRPK1, TRAPPC9, RANBP2, FLNB, LCLAT1, HIP1, B4GALT1, TP53, DCLK2, SAMD13, CNGA1, SSBP2, HSPB1, BCR, ATG7, RARA, TP53BP1, MACROD2, GPX4, MUSK, SMS, TBL1XR1, CPA6, NDEL1, UQCRC2, AAK1, PAK2, DENND10, UHMK1, MAP3K3, RBM17, MKS1, TNK1, CEP89, JARID2, KLC1, LIMK1, METTL5, MYO10, RAD51B, WNK2, GGA2, PXK, CEP170, IKZF2, SRGAP3, GTPBP10, PKN1, RPS6KA1, CBX5, ALK, GORASP2, ANKRD52, SNX7, ABCC1, YBX3, CEP85L, MARK1, WNK1, BAZ1A, DYNLL1, SOX13, CEP43, COL1A2, LTA4H, YAF2, BMPR1B, RABEP1, DDR1, ILRUN, P4HB, RNF149, TENT4A, FKTN, KLK2, MAP3K7, BPTF, ANP32B, PRKCA, FBXL20, RAB21, TAF1C, SYNPO2, PTBP2, DDX42, OXR1, FGFR2, ZNF586, DHX8, SLC12A8, MFGE8, USP32, TMEM14B, KAZN, PPP6R3, EPHB3, TPM1, ACVRL1, KRTCAP3, TANC2, OTUB1, MYCN, ZCCHC8, KIT, PLEC, CPQ, PTPRK, BAG4, XYLT1, TRIO, ERBB3, NTRK3, GNE, ITK, AFAP1, FAM53B, NTRK1, SEC31A, ATM, NMRAL1, HMGA2, EZR, SPINT2, AP3B1, SCYL3, SLC34A2, GOPC, NUP210, STK39, ARHGEF25, TLK2, CHD1, NACC2, FYN, GRK5, CLCN6, ERMN, RET, CSNK1D, TGDS, MAP3K5, PLXNA1, KLHL2, B3GALNT2, MACF1, SAMHD1, SYT16, PRKCH, LMTK3, ERC1, CAV1, SLC38A12, NEDD4L, RIPOR1, PIK3R3, LNPEP, NEK11, GNPTG, VWA2, FLVCR1, SEC61G, FCHSD1, ANXA2, CCDC6, ZNG1B, SAXO6, LMTK2, RUFY3, OSGIN2, TRIM27, MKRN1, KIAA1549, ERN1, SMG1, AGGF1, ZFP36, SPNS1, MRC2, ITGAV, DNAJC3, CAAP1, RPRD1A, FLT3, CHID1, WEE1, ANK2, KCNC3, GTF2IRD1, MKLN1, ABL1, BRAF, RBKS, NFASC, NOP58, BCL2L11, SLC2A12, NTRK2, PHF12, RCOR3, ZNF587B, ESRP1, RPL31, LARP1B, GOLGA5, ZNF738, NLN, AXL, COP1, ATG5, PLAUR, NT5DC1, NPM1, CHEK2, SAMD4B, PDGFRA, AHNAK, FRMD8, ITGB8, NECTIN3, FIP1L1, INVS, VPS18, TTC13, TRIM33, CREB3L3, PPP1R7, EHD1, TES, MAK, RBM19, RALGDS, THUMPD2, PAK3, CPT1A, ULK1, HSP90AA1, DLG1, TUFT1, DRAP1, HSPD1, CUX1, MAP2K2, AGAP3, DLG5, PTDSS1, TIMM23, STRBP, STK11, CASC3, RPL9, ZEB2, KNSTRN, GSK3B, SLC12A9, RIC1, SPECC1L, DMD, EEF1A1, CTNNB1, CALR, CAMKK2, IRAK2, FRK, EPHA7, GRHL2, LSM14A, TAX1BP1, EWSR1, BUD23, TRIM24, TYRO3, CPED1, STK4, ALG14, CPEB1, MTCL2, ACVR2A, CEL, PCLO, CIT, HNRNPUL1, PPP4R3B, PPFIBP1, PRKDC, MBOAT2, FLI1, GBGT1, SLC9B1, ARHGAP35, BLTP3B, ST14, MT-ND5, KDM1A, CNOT1, HOOK3, RPS6KA3, APPL2, ATP11A, STRN, VEGFA, CPSF6, IPO7, SGSM2, AP1B1, TFG, YLPM1, IDUA, KANSL1L, CRISPLD2, SNAPC1, PRKAR1A, MMD, ACVR1C, VCL, PAK1, NIN, ATXN7L1, SIK2, THRA, TADA2A, POC5, VPS53, WWTR1, STMP1, SND1, ACP3, IPMK, DDT, ITGA6, EIF2AK4, TERT, TPM4, ZC3HAV1, ZCCHC7, ERBB2, RAD51D, EGFR, PDE4D, TRABD2B, BBS4, BABAM2, BICD2, USP9X, LYN, BAZ1B, MAP4K2, NECAP2, WNK3, GRK3, TPM3, TCF7L2, PSMB3, EIF2AK2, SMPDL3A, MYO6, MYO5A, EML4, FOS, EXT1, GALNT2, ZYG11B, MAP3K10, CTNND2, PEMT, NUAK2, DDX10, POFUT1, NDUFAF2, ANKRD17, BICC1, NFIX, PCMT1, SH3KBP1, EPHB1, SPAG1, ENO1, MYLK, AHI1, MED28, CAPZA2, NTN4, EPHB2, COL4A2, C1S, PPIC, RAPGEF5, ARID1A, CARS1, RPL13, SH3BGRL, PDK2, TPR, IGF2BP3, LRRC58, GAK, FBXL7, DYNC1LI1, PARN, CDC27, DOC2B, RSF1, KIF5B, INPP5F, IFT81, SPTBN4, MTMR4, GUCY2C, SLC12A7, CUL5, TMPRSS2, YWHAE, EIF2AK3, NSD3, ROS1, TXNRD1, RTTN, DCLK1
Column: table_s5_bbaf259.xlsx-Sheet1-Unnamed_5

Genes (513): PRKCI, CDK4, NUP50, DMC1, SSR2, ASTE1, LRRC69, DCC, GOLGA5, SHC2, OPTN, EPHB1, SYNE1, MAPK13, FBXW8, RPS6KA2, ERBB2, PSTK, CEP170, COL15A1, CSK, RABL3, YWHAE, TBC1D8, MAP2K2, RUFY3, PKN2, NOC4L, PLXND1, RPS6KA1, DDX42, CARD19, CDK19, SNX17, JAK2, COQ8B, PALM2AKAP2, TES, DCLK1, PDE8A, DCLK2, ROCK1, TRIM33, ZP3, MYH15, ITGB3BP, FAM114A2, SAYSD1, PRMT8, CSNK1G1, ELAVL3, KDSR, MET, TACC1, BAZ1B, FXR2, SMURF2, BICC1, CDC42BPA, SLC38A6, PRKACB, ART4, TBK1, AP3B1, TRAPPC9, FBXO28, AP1B1, CASP7, TRPM7, AXL, RSPH6A, DAPK1, PRKCQ, C8orf34, PTK2, RPS6KA5, LIN28A, PTPRK, PACS1, RNF123, ZBTB40, ARHGEF18, MEX3D, UHRF2, ARID4B, PRKCD, LRRK1, PRKD3, ABL2, PLA2G6, CDC45, GALNT14, RALGPS1, CLK2, BMPR1B, CAMKK2, ANKRD29, MYO1C, CCN5, EPHA2, CFAP97D1, GEMIN4, CAPZA2, TGS1, SULT6B1, DCTN4, BRAF, TAPBP, NCOA4, SFPQ, STK35, BUB1B, IPO11, AKAP9, FEM1B, PRPS1, RIPK2, ROR1, DAPK2, RET, TRPM6, TXK, ADCK1, MARK2, TSNARE1, KCTD14, TFG, DENND5B, FANCD2, ADAMTSL3, SMN1, MAP3K4, STXBP5L, HIF1A, FYN, CCDC186, NOP58, XRCC4, GAK, MAP2K7, NAA15, ALK, MTOR, PTPN18, QPCT, TLK2, PSPH, TRIM28, CLK1, IGSF21, LAMP5, CDH8, ROS1, TOP6BL, MYRFL, CCDC138, CAT, VOPP1, CDK14, FUS, GNAT3, FRK, NT5DC1, LYN, ATM, PLK2, PAK2, TEK, KRT9, CDK17, MAPKAPK5, FGFR1, MKNK1, TYK2, GALNT2, ITGB6, CUX1, ARHGAP45, USP8, MAP1B, DSTYK, PRKDC, EPHB6, MKLN1, PAPSS1, MED6, CIITA, CCDC57, SEMA5B, ZNF28, STK38L, ATXN7L1, TRIM24, IGF1R, PDZRN4, ETV6, RIPK4, NTRK1, RNF139, DNAH14, DYRK2, RPS6KA4, ACVR1C, CCDC6, AURKC, METTL13, TMEM245, PHC3, BAZ1A, LYZ, NKX2-1, BMPR2, IQCH, BRIP1, MAP3K5, SZRD1, FRMD8, RPS2, MAST1, PRKCA, STK32A, VASH2, BTNL2, GRK5, EPHB2, SHTN1, KDM2B, ULK4, JAK1, SGK2, PDLIM5, KSR1, PAK1, PKN1, PRKG2, CARD18, HOXD4, PTK6, DYNC2H1, TYW1, RPS6KB1, BRD3, EIF4A2, TNIK, ROCK2, CHD3, MINK1, TDRD9, MROH5, OCIAD2, CDK13, RPS6KC1, RFLNB, SLC38A10, ANK2, DISC1, MAPKBP1, MAP2K4, PKM, CEBPZ, ZNF565, CASK, TLL2, RTN4RL1, ALG6, SUPT5H, WEE1, EPHB4, SETD2, KCNK1, ARVCF, ABR, PRKCE, NEK6, MED9, WFDC13, PKN3, AGK, ADGRG6, PLK1, COL4A3, ASAP2, TGFBR1, RMDN2, INTS12, HPSE2, STK38, NXPH1, MAP4K3, GLUD1, SPPL3, JAK3, TLK1, PSKH2, CASZ1, IQUB, TEX14, ENPP2, SGK1, GRK3, PRKCH, ESRP1, MAP4K4, AKT3, BRK1, HCK, NCOR1, CIAO1, IRAK3, CERT1, BFSP2, AP1M1, PRKD1, ATR, BCR, SPTB, BAIAP2, EPHA3, AHCYL1, FBXL7, ULK3, KSR2, FLT3, SOS2, GSK3B, MAPKAPK3, PDK2, PHGDH, AFAP1, LRRK2, CDK12, HDLBP, LSM14B, EPHA7, SMARCA2, GRIN2D, SUSD3, PCM1, CENPP, EPC1, VRK3, TNK2, LRRC9, ZNF703, CDC42BPG, MARK4, GUCA2B, SMYD4, EGFR, NRBP1, STK3, BAIAP2L1, PDGFRB, FLT4, CCAR2, LRBA, STK4, KCNK2, MBOAT2, DNAH5, CHRNA3, SLC25A31, ACER3, PPP2CA, THOC5, VSIG10, SPIDR, SMG6, LATS1, L2HGDH, ABL1, ALPK2, TBCK, MAST4, FAM120A, IKBKB, FAM24A, PAK4, TACC2, PTPRM, VMP1, PRKG1, GRK4, MKRN3, SMG1, PDGFRA, DAZL, ACVR1B, BRD4, PON2, ALPK1, KCNH1, FLNA, ATP6V1G1, CDH18, DBP, NCKAP5, DDR2, SYK, FBXO42, ERN1, MAST2, SLC43A2, CHD2, TTC7A, WDHD1, STK24, TERT, TCTN1, KRT36, PRKCB, RCBTB1, MYCL, FNTA, PPP4R1, SKI, FGFR2, BMPR1A, AMBRA1, STK25, P4HA1, MERTK, NRK, RHOU, CSNK1D, ADGRB1, TRIO, LAMA3, TAF15, SUMF1, RAF1, OFD1, PLD5, PIR, MUSK, TRPM8, GRM8, STAC3, IFT74, PXK, MAP3K3, CAV1, DDX10, BDH1, PIM3, FGFR3, NSMAF, NIPAL2, DPPA2, SYNJ2BP, ZNF468, LDLR, MAP2K1, SNX2, SLK, BICDL1, ERBB3, LIMK1, BRSK1, FAM135B, SHB, USP10, RPS6KA3, CCDC150, BLMH, PHF20L1, MYO3B, SLC29A3, MAP2K3, CD74, DAP, NTRK3, RTF1, ARAF, ROBO2, SRPK2, NTRK2, TNNI3K, STRN, NXN, PAX5, ATE1, PTK7, PTPRR, DLG1, BRD2, SFSWAP, MYLK, RTKN2, OSBPL1A, MELK, EPRS1, PPOX, RAD51B, MARK3, PAK3, ATG7, SND1, KIT, ATXN10, CIT, UBE3D, HIPK3, INSR, TLE5, WNK1, MACF1, TYRO3, ERBB4, OBSCN, PITPNA, TTBK1, GET3
Column: table_s5_bbaf259.xlsx-Sheet1-Unnamed_8

Paper: PMC12140011
